Paper: PMC8473743
Source: Rummagene, which extracts columns of genes from supplementary tables. Genes are given as human symbols even where the study used another organism, and not in the table's order.

Column: Table_1.XLSX-Sheet1-Target_Genes
Caption: screen potential active compounds and the detailed properties of the compounds are shown in **Supplementary Table S1**  Click here for additional data file
Genes (41): ABCC4, ACHE, AKT1, CASP3, CXCR2, ESR1, F7, FGFR1, FGFR3, FLT1, GSK3A, HMOX1, HSP90AB1, ICAM1, IKBKB, IRAK4, KCNN2, LRRK2, MAPK1, MAPK10, MAPK14, MAPK3, MAPK8, MPO, MTOR, NOS2, NOS3, NR3C1, PGK1, PIK3CA, PRF1, PTGS2, RAC1, RELA, SELE, SRC, TBK1, TBXA2R, TGFBR2, TP53, TYK2
